Gene lists read by software from the paper's tables and supplementary files (Rummagene). Names were converted to human gene symbols, whatever the organism studied; row order is not kept.

Genes (6): GCKR, COBLL1, SPATA31H1, PPARG, FTO, GPN1
Column: 41467_2022_Article_28119.nxml--Unnamed_1
Caption: known GWAS regions with BMI-adjusted fasting blood insulin (FI) at exome-wide significance (p < 5e−7)**1**  Associations of six genes with BMI-conditioned fasting blood insulin levels (FI): five genes are exome-wide significant (pb < 5e−7); one gene (FTO) is strongly associated with BMI, but not associated with FIGeneGCKRC2orf16GPN1COBLL1PPARGFTO

Paper: PMC8810923
